Paper: PMC11614739 (part 2 of 3)
Gene lists read by software from the paper's tables and supplementary files (Rummagene). Names were converted to human gene symbols, whatever the organism studied; row order is not kept.

Column: 41593_2024_1791_MOESM8_ESM.xlsx-astNeu-gene_1
Genes (560): AK5, F3, ANKRD30BL, SLC22A16, CHRM3, PAK5, KIRREL3, DDIT4, LAMA2, LARGE1, GALNTL6, THSD4, MT-ND1, CA8, CUX1, RNPC3, GABRB2, MT-ND4, HECW1, DOCK10, SYN3, ACSS3, PALLD, TMEM266, ATP1A2, ABCA13, SZT2, CENPP, HIF1A, NSF, DPYSL3, AAR2, SLC4A10, DDAH1, SLC24A2, CDH13, ZNF91, GRIA1, RAB11FIP2, KIF5C, ZNF536, TENM1, NTM, CCDC3, JAM3, LRIG1, PCDH11X, RTN1, LINGO1, DST, HDAC9, MT1M, DLGAP1, PTPRO, AP3M1, PLXNA4, CLVS1, GNAI1, ELAVL3, CDH8, PXK, GLUL, HCK, KCNJ3, SLC4A8, KSR2, CDH18, ATP1B1, STEAP1B, CERS4, PRRC2C, PTPRN2, ZBTB8B, SORBS1, LRRTM3, PDE5A, AJAP1, EPHA5, DOK6, WDR49, GABRB3, ANK3, CHPT1, RALYL, FGF12, HSPB1, RAPGEF6, MTUS2, SYT16, FOXG1, ST18, PHACTR1, DGKB, NELL2, DSCAML1, AGPAT4, CREBRF, CIT, SLC12A1, R3HDM1, CDH12, ANO6, HILPDA, QDPR, PTGDS, FAM184A, RBFOX3, KHDRBS2, SCN1A, SPRED1, HGF, SPARCL1, FSTL4, DNM2, TPST1, ANKS1B, FRMPD4, INTU, CR1L, CACNA1B, FMN1, RTN3, FTH1, CNTN5, GRIN2A, CNTNAP4, DLGAP2, PPM1H, RNF19A, ELMO1, PAK3, CNTNAP5, FGF13, NKAIN3, TOX2, CAP2, CLIP2, STXBP1, SNRPN, INPP5D, CRYAB, ITPR1, SLC44A1, DCLK2, IFITM3, WWTR1, PREX2, MAP2, SLC14A1, SNED1, TMEFF2, GLIS3, CLU, C10orf90, ARPP21, PCSK2, SNAP25, NBPF26, RAPGEF4, GRIA3, ADGRV1, CACNA1C, KIAA1549L, EFEMP1, KAZN, MT-ND4L, OSBP2, APBB2, USP8, NRCAM, CACNG2, MT-ND3, ELAPOR2, CNTN3, GABRG2, GAS7, PTPRR, APOE, MT-ND5, RASAL2, DNM1, ARHGAP15, DYNC1I1, KCNJ6, ATRNL1, ZC3H13, SLC35F4, NLGN1, ATP2B1, KCNH7, TF, SLIT2, NELL1, USP53, CAMK2N1, FAM222B, CNKSR2, KCNQ5, S100B, APPL2, XKR4, ZER1, NBPF19, EPB41L3, SMAD9, BMERB1, ITGAV, LGR4, PDE10A, TAFA1, SH3KBP1, LIPA, STS, ANO4, TAB2, GPR160, EYS, TSPYL1, DGKI, INSR, SH3D19, ABCG1, GABRG3, KIF26B, SYT1, PCLO, DMD, RBFOX1, NBEA, MT1G, SYNPR, SNTG1, SRRM3, IQCJ-SCHIP1, C1QTNF4, HCN1, ROBO1, IL1RAPL2, CSGALNACT1, SNCA, DPP6, MT-ATP8, PTPRD, ZNF385B, TMTC1, PRICKLE1, HES1, MAP1A, PDZD2, ABRAXAS1, SHISA9, AGAP1, NMNAT2, NKAIN2, MT-CO1, CHSY3, SPOCK3, REDIC1, NPAS1, DPYD, CLSTN2, ADARB2, SPOCK1, BASP1, SERPINI2, ZNF385D, CACHD1, CREB5, RNF144A, VAMP2, MDGA2, CACNA1E, GRM7, SYN2, LHFPL3, TIAM1, SH3GL2, CAPN2, NCALD, MAP1B, OLFM1, FYN, MT1X, SLC44A3, LMO4, SERPINA3, PPP2R2B, RASGRF2, FRY, UNC13C, ELOVL5, TMEM132D, ADCY1, MAOB, SAT1, COL25A1, TEX11, TRHDE, ZNF483, LRRC7, PLP1, MAPK4, TENM2, KCNIP4, ZBTB7A, SYTL3, DAB1, CNTN4, SLC8A1, SETBP1, CUX2, ZNF804A, LRFN5, ABLIM2, SGCZ, SCN8A, SLC2A13, TTLL7, TNC, AGTPBP1, CLIC4, SLC1A3, MT2A, GRID2, RGS7, HLA-B, MYT1L, CNTNAP3B, NEGR1, CHD5, PLEKHH1, ATRX, TAFA2, OAF, KHDRBS3, TENM3, KCND2, IL1RAPL1, KCNH1, RAB3C, CLMN, CACNB4, ZPBP, PDGFRB, SLC44A5, SGK1, CACNA1A, SPTBN4, CAMK2A, MYO16, CPNE8, CTNNA3, GUCY1A2, RCAN2, RAP1GAP2, MT-CYB, GAN, CADPS2, DNAJC6, NXPH1, GPC5, MGST1, CCDC88A, FRMD3, CSMD1, DHFR, GRIN1, SEZ6L2, CSMD3, ETV6, TSC22D2, NECAB1, SHANK2, PDLIM5, CST3, NRXN3, SPATA6, SHTN1, TNNI3K, KIAA0825, MT3, LUZP2, APP, GALNT17, BMPR1B, MYRIP, AFF3, LINGO2, ENTREP2, GRIA4, GRIK2, DSCAM, FGF14, MICAL2, DTNA, MYO1D, MMP16, CORO2B, NRGN, VCAN, SLCO3A1, KCNB1, OLFM3, PTCHD4, APC, PON2, POTEG, MT-CO3, ASIC2, ATP10B, CNTNAP2, POLR2F, KIAA1217, MCTP1, PLSCR1, UHRF2, CLTA, RPS27, GABRA1, HEPN1, FRMD4B, FRMD4A, SLAIN1, CACNA1D, PDE1A, CYRIB, ZDHHC21, YWHAB, PCDH15, ROBO2, DCC, HECW2, SORCS1, ADGRL1, SH3GL3, ERC2, NPAS3, PDK4, STXBP5L, PXDNL, RAPGEF5, DLGAP4, SAMD12, PRKCA, ST8SIA5, PLPP7, HHIP, BCOR, RYR3, ZMAT4, PDE1C, MBP, PRUNE2, PHYHIP, ADAM22, LRMDA, PRKCB, LIFR, GRIP1, CHI3L1, HS6ST3, PEX5L, ITPR2, SCAI, CABP1, SRRM4, JUN, SEZ6L, HIP1, CPNE4, GNA14, TANC2, EDIL3, PTPRZ1, PAXBP1, PLCL2, ATP8A2, ID2, COBL, SLC35F3, NRG1, PRKG1, RIMS2, ANGPTL4, ABCA5, PATJ, MEF2C, SORBS2, CNN3, MT-ATP6, ITM2C, PLCL1, GRB10, DBI, PALM2AKAP2, RPH3A, GABBR2, PTPRT, SCN3A, SLC4A4, UNC5C, GRM5, GALNT13, OXR1, MT-CO2, FAIM2, PDZRN4, DPY19L2, SCN2A, CNTNAP3C, GRIK1, EMX2, KCTD16, RYR2, KCNMB2, ADD3, AMPH, VSNL1, FRMD5, SLC26A3, TJP2, ADGRL2, FRRS1L, MICAL3, TNR, MT1E, OPCML, PKP4, NR3C1, STOX2, ZFY, UNC5D, PCDH11Y, SRCIN1, CSMD2, PLSCR4, CCSER1, GRIN2B, DOCK11, QKI, AQP4, AGBL4, ARL15, CELF4, DOCK9, CLVS2, MT-ND2, NLRX1, CD44, CALM1, KCNC2, HSPA12A, LRRTM4, ACSBG2, LDB2, KLHL29, FAM184B, CTTNBP2, ENTREP1, CLNK

Column: 41593_2024_1791_MOESM8_ESM.xlsx-astNeu-Top_genes_of_interest
Genes (9): RYR2, FGF14, GRM5, KCNIP4, SYT1, NLGN1, NRXN3, FGF12, CNTNAP2

Column: 41593_2024_1791_MOESM8_ESM.xlsx-astIM-gene_1
Genes (229): SLC38A1, IGFBP5, CP, PCDH9, ST6GALNAC3, STK40, GLUL, KCNJ3, GARNL3, SYT1, UBC, RALYL, NTNG1, GLUD1, PFKP, STK33, MT-ND1, SPATA6, MT1X, ASB3, MT-ATP6, FSTL5, COL11A1, MT-ND5, STXBP5L, SIPA1L2, MRPS6, RNF220, DSCAM, MAP1B, SLC38A2, UPP2, AKAP12, ZFP36L1, HS6ST3, NPL, CNKSR2, EMP1, APOE, IRS2, MACF1, MT-ND4L, FUT9, OPHN1, SLC20A2, GPR37L1, DPP6, YARS1, KAZN, ZNF804B, ADAMTS9, NFIC, MIDN, MYO1E, SGCD, CLIP2, NKAIN3, TPST1, GALNT15, SLC14A1, EPHA6, DPH6, NRXN3, ETNPPL, SERPINH1, HSPA1B, PPP2CB, SAMD4A, TEX9, LMO2, TTN, RHBDL3, MAN1C1, CHI3L1, HSPB1, FBXO32, HSPA4L, UST, UBASH3B, MT-ND3, SQSTM1, ANGPTL4, PACRG, ARHGEF3, RASGEF1B, TENM4, HSPB8, VEGFA, TMEM132C, RIMS1, DPP10, BCL6, TAFA1, CAMK1D, DNAJB2, ADGRG1, ZFYVE28, NKAIN2, SPOCK1, DGKZ, CRYAB, JUN, KCNIP4, CST3, MGAT5, MT-CYB, NLGN1, CLU, HSP90AA1, DHFR, TJP2, NAV2, ADAM12, PGCKA1, CSMD1, C3, ETV6, DBI, ECE1, PLOD2, GPC6, ATP11A, ZC2HC1A, PLCB4, SHC3, SYNPO2, MT-CO2, GNAS, WIF1, CAP2, PTPRE, MAP3K14, PAMR1, FTL, DACH1, ALK, CREB5, ASPH, DGKD, TRIO, ACTN2, MATN2, ARID5B, CSGALNACT1, HSPH1, CALN1, IGFBP7, GABRB1, MT-ND2, TMEM232, SERPINA3, DCLK1, CLIC4, SCD5, INPP4B, CNTNAP2, YBX3, DNAJB1, SLC7A5, MT-ND4, DNER, BAIAP2, DNAH7, TNIK, MYH9, ACTB, RGS6, MGAT4C, ABCA1, MAPK4, PCLO, PFKFB3, GAPDH, RBFOX1, CRISPLD1, SLC39A14, XYLT1, TENM2, GNG7, PTPRJ, MT2A, ADGRV1, HMGCLL1, ZDHHC14, LRRC3B, ACTN1, CCDC7, ROBO2, MT-CO1, CADPS, TANC1, CCDC85A, FOS, TNC, SLC7A11, ST6GAL1, AGBL4, SOD2, NTRK2, NFASC, DRC11, ZMAT1, TCAF2, ITPKC, SEZ6L, HSP90AB1, ENO1, OLFM2, CD44, TSHZ2, PPP1R3C, EVA1C, HGF, PTMA, CXCL14, HSPA1A, RBMS3, AEBP1, SPP1, CHST11, PTPRD, PDE4D, ZNF518A, CACNA2D3, NAMPT, MT-CO3, SH3BGR, SLCO3A1, LMO3

Column: 41593_2024_1791_MOESM8_ESM.xlsx-astIM-Top_genes_of_interest
Genes (10): SLC14A1, ADGRV1, ETNPPL, GLUD1, GABRB1, DNAH7, RBMS3, NTRK2, PCLO, TENM2

Column: 41593_2024_1791_MOESM8_ESM.xlsx-astMet-gene_1
Genes (404): NR2E1, ARFGEF3, AQP1, ARRDC3, VEGFA, SH3BGR, LRRTM4, CLK1, NUFIP2, CP, MT2A, HOMER1, DCLK2, DYNLL1, ABLIM1, PDK3, HMGB1, RASGEF1B, TPI1, ATP5MK, SYAP1, ITGB3BP, ALDH1L1, AKAP6, NR4A1, ABCC4, GALNT15, ELOVL5, ANKRD28, SASH1, ATP9A, ATP5F1E, UBB, CHORDC1, TPT1, RPL37A, ABI3BP, TUBB2B, YARS1, PDZRN4, NGLY1, NOL4, PCLO, MT3, NALCN, CXXC5, RBMS3, PCED1B, BCL6, YBX3, ZHX3, GAPDH, ANO6, PKM, ZMAT1, RIC8B, MXD1, AGBL4, CHI3L1, CFAP96, FOSL2, RAD51B, ZNF331, COL27A1, FRMD5, FLNA, DNAJB6, LMO3, ZFAND5, NRXN3, CKB, PHYHIPL, KDM3A, LMO2, MT1X, DPP10, ERO1A, IFT88, GRIN2C, ARSJ, CYCS, SOX6, EPAS1, GUCY1A1, NFASC, KDM2A, CRYBG3, HNRNPU, ZHX2, GADD45B, RNF24, TJP2, ACSS3, CHSY1, GMPR, L3MBTL4, HIP1R, OAZ1, DBI, KCNIP1, HIVEP2, TOB1, GALNT18, ST6GALNAC3, TAB2, PDE4B, VIM, RPS25, SLC7A5, TTYH3, ST8SIA1, KLHL21, ITM2C, IRS2, DUSP1, HSP90AB1, IFI16, SLC2A1, GYS1, GASK1A, UBC, ATP1B3, ZFP36, CAMK1D, FTH1, HMGCLL1, PLCE1, BHLHE40, MOB4, DCLK1, CCND2, NR4A3, IL17RB, LAMA2, RTN1, CEBPD, DGKB, CDKL1, PCSK5, GPI, RNF220, MT1F, GABRB1, PTMS, TET1, DNAJA1, SMTN, RAB11FIP3, JAKMIP2, BBOX1, TCAF2, LMNA, EYA1, SQSTM1, MAN1C1, UNC5D, DST, SERPINI2, SCD, HK1, EFCAB3, HSPA4L, CCDC85A, HSPH1, HYDIN, SDK1, CDH23, ANKRD37, HS6ST3, ANGPTL4, SERPINH1, PER1, GNG7, ZNF423, LAMA4, LDHA, GPC6, BHLHE41, ZNF292, BAG3, MT1M, COL5A3, ATP1A2, PPFIA4, RAB20, RORA, PPP1R12B, MXI1, JUN, CABIN1, BNIP3, CST3, SOD1, ST13, ANKFN1, METTL2B, SDK2, PPP1R3C, DNAJA4, ID2, HSPE1, KCNN2, PRDM16, LRMDA, VCAN, CLU, ENO2, GYG2, GPRC5B, UQCRB, SEL1L3, RUVBL2, HSPA1A, KAZN, COX7C, IFITM3, CRYAB, ZFYVE28, MYRIP, IER5L, RRBP1, FBXO42, NTNG1, MIDN, RBPJ, HSPA1B, EGLN1, MRPS6, TXNIP, NCKAP5, RHBDL3, LRP1, CRISPLD1, NR4A2, ZFP36L2, HSPB1, ANGPT1, PRKG1, HSPB8, AK4, BNIP3L, P4HA1, MAFF, PLOD2, ARID3A, CFAP47, DEAF1, KCNJ3, MORF4L2, COL21A1, RAPGEF4, PDXK, KDM4C, CACNB4, ARMC2, ANOS1, FAM162A, RLF, GPT2, NEDD4L, SNED1, SLC39A14, GNAS, PDK1, PLK5, ARHGEF3, TFRC, NPAS2, PFKL, ABCC9, MRTFB, ESYT2, PLXDC2, OSBPL1A, NADK2, ATP5ME, BAIAP2, CCDC14, TRIM9, MAN2A1, DIP2C, HILPDA, HSP90AA1, ZNF516, ZSWIM5, ZNF609, FGFR1, POFUT4, PTOV1, TOB2, PPP2R2B, CSGALNACT1, SYNPO2, ENO1, HTRA1, TNC, TTN, FIGN, NXN, MGAT4C, ADAMTSL3, DDIT4, NFIC, ALPK1, JUND, BNC2, PKIA, KLHL32, FOS, ST6GAL1, RXRA, LIMCH1, H3-3B, MAOB, LTBP1, SLC14A1, ADM, CD44, ATF3, ADAMTS17, BSG, WDR49, MKNK2, HSPA8, IRF2BP2, JUNB, NEXMIF, ZNF804B, CNKSR2, ITPR2, FKBP4, TSHZ2, ROBO2, PFKP, INSIG1, STIP1, SPECC1, PTMA, HES1, CEBPB, AGAP1, KLF9, STXBP5L, APOE, LMNTD1, RHOQ, PHACTR1, HK2, FRY, DNAJB2, COL11A1, PGK1, ANTXR1, SLC38A1, NWD1, GNA12, FAM13A, ALDH1A1, CABLES1, HSPA9, B3GAT2, ANKRD12, ATP5PF, MT1G, PFKFB3, HSPD1, ARHGEF10L, ADCY8, PLEKHA5, SAMD4A, PTPRD, CSRNP3, CFAP54, OLFM2, ZNF654, EFR3B, MT1E, FTL, DGKZ, JDP2, SH3PXD2B, PTGES3, YEATS2, STAT3, MAP1B, FGF11, DARS1, RAPGEF3, SETD5, PRRX1, RPL38, KCND2, TECR, DNAJB1, LDHB, GNA14, SYTL4, COX6C, VAV3, DPYSL3, PKD1, MYO1E, FGF1, CALM2

Column: 41593_2024_1791_MOESM8_ESM.xlsx-astMet-Top_genes_of_interest
Genes (10): DNAJB1, HSPA1A, HSPB1, VEGFA, HSPA1B, ANGPTL4, MT2A, HSP90AA1, BAG3, HSPH1

Column: 41593_2024_1791_MOESM8_ESM.xlsx-astTinf-gene_1
Genes (867): MT2A, HOPX, CACHD1, PTN, ATP13A3, GATAD2A, RAP1B, CNNM2, RFFL, TSC22D1, SEMA3A, TNRC6B, SLC1A2, PTCHD1, ABCD4, CAPS2, TMEM47, UGCG, PKIG, RIGI, CSMD1, SORCS2, RNF217, MYH9, FAM171A1, PITPNC1, BPTF, TMEM232, IRAG1, RIMS1, TGFB2, ALK, ELP4, RASA3, RYR3, KCNQ3, RTN1, CAMSAP2, GBP2, CCND2, STK3, CREM, LONRF3, RBPMS, NRXN3, STARD3, RGS12, NRXN1, CAST, GPD2, SLC16A9, ARNT2, MPZL1, CREB5, BMPR2, DOCK4, HNRNPC, AFAP1, OSMR, CCDC88C, NRP1, IGFBP5, NOD1, SMAD3, CYB5B, EPHB1, TRAF3, ENTPD1, MALRD1, DNAJB1, NUCB1, FAXDC2, PDE4DIP, NAV3, GARNL3, MYRIP, RORA, AHCYL2, ENSA, NADK2, ARRB1, TMOD3, PLCE1, DAPK1, AKAP12, CDH23, NEGR1, RFX3, BACH2, CPNE8, CRY1, PSD3, TACC2, DIAPH3, ASAP1, HSD17B7, KCNJ10, ACOT11, DICER1, ZNRF2, BAG3, ARHGEF4, SPRING1, CADM2, CDKL1, GRIA2, SNCAIP, DCLK1, RAVER2, ENDOD1, SEL1L3, NR2F1, MGAT4C, ARID5A, BACE2, PDE3A, LRIG1, MLXIP, FER, PTPN13, SERPINI2, ITGB8, ABTB3, UGP2, RALGAPA2, GPM6B, KCTD13, RALGDS, MYO10, XYLT1, EPS15L1, KCND3, STXBP6, ETNPPL, NRCAM, HIPK3, NHS, ADHFE1, MSN, TMEM164, MAT2A, DNAJA4, NRP2, PTCH1, FGF1, CCN1, AMER2, VWA8, FAM20C, DTNA, ABHD2, ZNF804B, FAM13A, MAN2A1, KLF7, PTGDS, EMID1, SPRED2, DMD, ACACB, SOD2, MT-ND4, IFNAR2, CDHR3, KCNIP1, NLGN4X, NOCT, SDS, AKAP13, SH3BGRL, RYR1, ALDH1L1, ATOSA, YTHDF1, LRRFIP1, YBX3, PON2, LRRN1, SLCO3A1, LMNTD1, EGFR, SHB, ALDH2, LRRC37A3, TTC39B, POU6F2, PAM, HMGN3, MAP3K14, TFDP2, APCDD1, RGS16, VCAN, ANO6, STARD13, FN1, KIAA0930, EPS15, MED27, CCDC85A, UBAP1, AGL, HSPD1, FBXL17, SLC18B1, C1RL, PRRC2B, HIF1A, SLC38A1, PALM, TRPS1, RPS6KA3, KIF1B, MAPRE2, CTNNA1, ARHGEF3, NDRG2, NPL, GPT2, WARS1, APC, SESN3, SUSD6, NAV1, ADAMTSL3, ERRFI1, BCAT2, SMURF2, GAREM1, DECR1, BMPR1A, TRAF3IP2, PPP1R1B, TEX2, FGFR2, LUC7L3, HUNK, ALDH1A1, TENM4, MAST4, CACNB2, SMAD1, CTDSPL, IFT43, ZNF521, ZNF708, EVA1C, NRIP1, LIMS1, MAP3K5, LPP, MRTFA, PGCKA1, GABRG1, TESC, PALLD, NCAN, GUCY1A1, BAALC, CSTPP1, SLC35F1, CADM1, F3, ASAP3, CNKSR2, PDE4B, RFX2, MT-ND2, RUFY3, BCKDHB, SIPA1L1, TSHZ2, LEPR, EAF2, JAM2, HGF, KIAA0825, PROS1, TNRC6A, ABR, SLC15A2, GLI3, CNN3, TPST1, DPY19L3, SCARA3, PIP4K2A, SLC25A18, CDH20, CCDC7, SERPINA3, HAP1, NWD1, DNM3, GPCPD1, PSD2, EYA1, CDC7, ELOVL5, HDAC7, TSPAN5, PLPP1, PRKCE, NFASC, MEGF10, EOGT, PDZRN3, NCKAP5, SAT1, HRH1, CHD9, KCNJ3, AHCYL1, CAB39L, MAGI1, DAAM2, ANOS1, ARRDC3, PTPRE, PPM1K, MAPK10, STXBP5L, IL6R, ANGPT1, PPARA, SCP2, CAMK2D, HIPK2, CABLES1, NDRG1, SLC39A11, FAP, APOL6, NFIB, SYBU, DEPP1, INPP4B, GCLM, CADPS, ACSS1, COL4A2, HDAC9, KIAA1958, SLC7A2, COBL, FOXJ3, PLEKHA6, PAXBP1, DYNC2H1, TTN, PRKAR2B, CORO2B, WWOX, WDR17, SGMS2, NKAIN3, NCEH1, ZFP36L2, MLLT10, TOX, TCAF2, ZFP36, PLSCR1, SMC5, RGL1, SLC9B2, BNC2, DNAH7, PLSCR4, PITPNM2, TXNRD1, GALNT18, RTN4, PAG1, KCNA2, SMARCA2, IKZF2, TMBIM1, WWTR1, SFMBT2, GLIS3, STAT3, EPAS1, MYBPC1, NUP98, YAP1, ZFYVE28, PLCH1, DGKD, TAFA5, INPP5F, TESK2, MAPKAPK2, THRB, CCL2, UBAC2, DNER, METRN, CRISPLD1, SLC39A14, COL4A1, BCR, KLKB1, MAP2K1, PHACTR1, PRKN, POU2F1, UNC5C, JUN, MAP4K4, HS6ST3, FGD4, MLC1, CLASP2, GADD45B, DST, NAMPT, CLU, ID4, SCML1, NEDD4L, PLOD2, NFIX, TRIM2, SIK2, DOCK5, HELB, GALNT2, PYGB, CA2, MPRIP, VCL, LGI1, COLEC12, OPHN1, SRGAP3, HMBOX1, NR3C2, NIBAN1, MAPT, HECTD2, MXI1, CACNB4, FEM1C, KIAA0319, MT1X, SPRED1, ARSJ, AASS, WNK2, CKB, MIDN, TMEM144, KCTD3, RFTN2, FOXN3, PNPLA8, HYDIN, SPOCK1, ATXN7L1, GRK3, TUBB2B, RARB, BTBD9, HPSE2, FUT9, RBFOX2, LDLR, MGAT5, MYOM1, HIVEP2, RASGEF1B, CNTNAP3, NEDD9, HIVEP3, PPARGC1A, CRIM1, ZBTB7C, LIFR, BBS2, PFKFB3, TLE1, NTRK3, PTPN9, GFAP, MT-ND3, RHPN2, PRKD1, CEP126, HILPDA, SORBS1, ARHGAP29, LARP4, IL1R1, GRIA1, CAMK1D, GABRA4, SOX6, PRAG1, PTPRZ1, PRICKLE2, PAPLN, ABI3BP, SLC27A1, APBA2, RAD54L2, DIP2B, PREX2, CCDC171, SPON1, A2ML1, SLC20A2, FSTL5, SPSB1, SSH2, STAT1, CLIP1, DAB2IP, PNISR, C3orf70, AVL9, SASH1, DGKB, LRRC3B, NEK6, ECHDC2, IFI16, MT-CO2, ARHGEF26, KLHL24, IGFBP7, ITGAV, SDCCAG8, ITPR2, TMEM14B, RANBP3L, KANSL1L, SERPINE2, NAALADL2, CHSY1, IQCK, CPEB3, TCF4, GAP43, SEPTIN9, WIPF1, LPAR1, PTPRK, PPFIA1, CAMK2G, CEBPD, ABCA1, SERPING1, ZNF248, GSN, ATXN2, ZFYVE21, ZSWIM6, KCNN3, SLC39A12, ZHX3, KLF12, L3MBTL4, CDH11, TMTC1, KALRN, SLAIN1, IARS1, CCDC30, GRAMD2B, TNC, ROCK2, GDAP1, TIPARP, ABCC9, EDEM3, TPCN1, SPATA13, IGSF11, NAV2, SLC24A4, PKNOX2, NALCN, HEPACAM, LGALS3, TTYH1, NAIP, DAAM1, BCAR3, FGFR3, RASD1, MYO1E, DDIT4, PHLPP1, ATP1A2, CHST3, SLC43A2, ROBO1, KAT2B, MFHAS1, GBF1, SLC44A1, MROH7, CASK, DPP6, CDC14B, GLI2, ITGB1, RCAN1, FRY, KIF6, CALN1, GABBR1, SLC22A23, TRIM9, ASB3, KIAA1671, SHC3, CXCL14, NPC1, SERPINH1, GNA14, TENM3, CLIC4, LRP4, IRAK1BP1, AOPEP, MFAP3L, DLGAP1, KDM3A, DENND4A, KAZN, P3H2, MGLL, CTNNB1, ACSL3, ANXA2, PDE10A, LYN, SNTA1, ARHGEF11, MRTFB, TMEM41B, RGS6, MSMO1, MEGF11, LMO2, DLG5, SULF1, TIAM1, MTSS2, ADAM12, SYTL4, ARHGEF10, NOVA1, PDE8B, CRB1, ATP11A, INTS10, SIPA1L2, PPP1R12B, ABTB2, IRS2, HIP1R, PIK3R1, RAB31, NCAM1, KCND2, HHATL, CEMIP, SYTL2, DPH6, GALNT10, FOXO3, RIC8B, FGFR1, CDH10, PPP3CA, YY1AP1, MT1M, IRAK2, STK24, MAP7, LMNA, CMIP, CNTNAP3B, ACOX1, DPP10, PHC2, SEM1, CCND3, SEMA3D, BARD1, ENTREP1, TMC1, SLC44A3, ST6GALNAC3, CACNA1C, ZNF98, ITGA9, RELL1, GNA12, MASP1, TTYH3, FSTL1, MAOB, GADD45A, POU3F2, SLC1A3, LCORL, KIAA0586, RAB7A, MAPK1IP1L, RFTN1, SOCS3, ROBO2, SLC14A1, ZBTB16, PRKACB, BMPER, LMO3, PELI2, GALNT16, PHYHD1, LIMCH1, CEMIP2, CSRP1, PMP2, ZNF608, GPM6A, KCNN2, MACF1, SPARCL1, MAP2K3, ADCY8, GPR158, CHI3L1, TLR4, SHISA5, MSRA, ARL17B, DOK5, GALNT15, BCL6, MAPK4, ENAH, LAMA2, ELOVL6, LTBP1, SLC6A11, CTXND1, SYNPO2, RFX7, TMTC2, RIPOR2, SPRED3, GFRA1, ARID5B, MGST1, ADRA1B, ELMOD1, ATP1B3, CLCF1, ELL2, ZNF704, PRKCA, ANO5, RNF122, DENND2B, ZNF609, NUMB, MATN2, PCGF5, ETV6, SRGAP1, ASRGL1, LRBA, ALDH7A1, OTUD7B, ACTN1, BRINP1, FOSL2, SGK3, BRINP2, EFR3A, S100B, DIP2C, WASF3, TXNIP, TFRC, CCNL1, TMEM87B, RGS20, DAP3, CD44, SNTB2, MED12L, KDM7A, FGF2, TCF7L2, ITPR1, UBE2H, B4GALT5, TNS3, EHBP1, PREX1, IER5L, EYA2, PHACTR3, NTRK2, SPPL2A, FNDC3B, MYLK, GRM3, BMPR1B, HIF3A, TANC1, UAP1, RANBP9, PML, EMP1, GNAL, FAM13C, STK40, NFIL3, HMGCS1, ANGPTL4, CERS6, OSBPL6, GLCCI1, PBX1, BTD, NUDT4, ATP9A, DENND5A, PDE4D, ATP13A4, COL21A1, PNPLA7, CA13, TSC22D2, DRC11, VAV2, RHOT1, MAN1C1, GAB2, MAML3, SAMD4A, CACNA2D3, UBASH3B, MED15, ST3GAL1, ZCCHC24, WTAP, ANKFN1, LDLRAD4, ITPKC, SLC25A33, IGF1R, CAMK2B, MAGI2, LHFPL6, BCAN, FABP5, PHYHIPL, CNTN1, TRIO

Column: 41593_2024_1791_MOESM8_ESM.xlsx-astTinf-Top_genes_of_interest
Genes (10): ANGPTL4, CHI3L1, ELOVL5, MAPRE2, DST, SCARA3, F3, NRP1, SERPINA3, OSMR

Column: 41593_2024_1791_MOESM8_ESM.xlsx-astMic-gene
Genes (516): LINC02798, FAM149A, SNX29, TSPAN14, MITF, UPF2, PIK3CD, MYCBP2, RNF149, ITSN2, TBC1D12, CD163, ROCK1, RPL13A, UVRAG, FAR2, CPM, DEPTOR, RPL28, SLC2A3, FCGBP, DIP2A, C12orf75, FEZ2, SLCO2B1, PPARG, JAK2, CDYL, FCHSD2, SH3TC1, UBE2W, NLRP1, CIITA, TRAF3IP3, RB1, FLT1, DDX5, SUCLG2, LAT2, KLHL2, ELF1, CSF1R, FNIP2, PALD1, CD58, STK4, SCAF11, MYOF, GNB4, CEP170, TLR2, FCGR3A, SKIL, TBC1D22A, PRPF38B, NCKAP1L, SHOC1, EPB41, PLAGL1, MAP3K1, LRRK1, CTTNBP2NL, PYGL, TGFBR2, TLR5, GNG2, C1QA, ITM2B, RAPH1, MAP3K3, STAG1, LY86, CKLF, CTNND2, PPARD, PIK3R5, RASSF2, HPGDS, CSF3R, LPAR6, CYFIP1, PDGFB, EMB, CBL, ANKRD11, SKAP2, WASHC4, TMSB4X, ATP8B4, REL, ARPC2, AMPD3, MYO1F, ARHGAP25, CYTH1, IGSF21, EIF4G3, IRF8, SOBP, ANKS1A, RASGEF1C, ACSL1, EPSTI1, HAMP, CLEC7A, TBC1D8, BACH1, OSTF1, ST3GAL6, HLA-DRB1, DISP1, ARHGAP26, CCM2, MS4A6A, B2M, SIRPB2, WNT2B, ZNF124, ADGRE2, MTHFD1L, OTULINL, CHD1, LILRB1, E2F3, PLEKHA7, SAMSN1, RIN3, KYNU, LRCH1, NCOA3, ADAP2, PIK3AP1, ARHGAP22, SPNS2, TRIM22, CPED1, TPK1, NALF1, ARHGAP12, MGST2, ACSL4, TBXAS1, ERICH1, NOL4L, CYBB, ASAH1, TRIM38, COP1, JAK3, WDFY4, FCGR2A, SPIDR, PACSIN2, DENND3, SDC2, GNB1, CTSZ, EXOC6, FGD2, DIAPH2, FMN2, C1QB, AAK1, TBC1D2B, SSH1, TBL1XR1, FYB1, SETX, RAP1A, PARP14, VASH1, ITGAM, SP110, TYMP, RAPGEF1, ATF6, ENOX2, CMTM7, SERPINB9, HAVCR2, GLCE, ARHGDIB, ZNG1E, USP15, SH3RF3, LHFPL2, AOAH, B4GALT1, TRPM2, EPB41L2, PHF20, CYTH4, RPS6KA1, ST8SIA4, CHL1, JMJD1C, USP6NL, HLA-DRA, SIK3, DTNB, ITGAX, STK10, BCAT1, PRAM1, PRIM2, A2M, NUAK1, KAT6A, TBC1D14, APOC2, ADAM28, TBC1D5, TEAD1, MKNK1, BLNK, IRAK3, C1QC, NEBL, RASSF8, PAK1, SKI, SPTLC2, MICOS10, ZNF710, PLEKHA2, AGO4, GCNT2, SCFD2, IL4R, SLC25A37, TGFBR1, LRRC8C, FOXP2, DEF6, SLC2A5, PLPP3, MAP3K8, IL1RAP, WASF2, LST1, TBC1D16, S100Z, EML4, BMP2K, MBNL1, TMEM51, DNAJC5, RUBCNL, RNF144B, RPS8, LCP1, VRK2, CPVL, SRGN, GOLGA4, HRH2, CDK6, PRKAG2, GMDS, RCBTB2, GLDN, SOX9, SMAP2, DLEU7, SRGAP2, MIS18BP1, PLA2G4A, SEMA4D, PICALM, LY96, PELI1, TMCC3, RGS10, CTNND1, SLC11A2, CHST15, PECAM1, HLA-DPB1, TBC1D9, CTSC, SLC11A1, PGM5, RASA1, EFCAB13, RUNX1, H2AC6, MEF2A, CD84, RTTN, TET2, PKN2, VMP1, CAPZB, ITGB2, SOCS6, AXL, GAS6, P2RY12, SRGAP2B, PRMT2, HS3ST4, RHOBTB3, MAF, EPS8, AKNA, ATP11C, CAB39, MANBA, NEK10, GRB2, CDC42SE2, TRA2B, CDH2, PLD1, RGS1, SAMHD1, ARHGAP18, NCAM2, GRAMD1A, RNF213, RNF145, GSAP, CD74, LAIR1, ARPC1B, ETS2, RPS19, FAM177B, SCIN, MCF2L, SPI1, ZEB2, ZBTB20, MSR1, IFNGR1, EDA, DOCK2, SYNDIG1, IL18, RPL13, PADI2, PTPRC, TMEM131L, FKBP5, STAB1, CD14, TMC8, CHD7, GPRIN3, IPCEF1, LRRK2, CCNY, B3GNT5, ACTR3, TM6SF1, UBE2E2, PHACTR2, MLXIPL, PTEN, SLA, NRG3, AP1B1, NCK2, VAV1, FNDC3A, LAP3, APBB1IP, COMMD10, TGFB1, RPS28, ARRB2, SRGAP2C, GAB3, ZNF618, MYO9B, CARD11, TNFRSF1B, PLCB2, GLS, CTSS, EVL, TYROBP, ACER3, RBMS1, RNF13, MRC1, CX3CR1, ASTN2, DRAM2, RSRC1, ACTR2, ABHD12, BIN1, MGAT4A, LRRC8D, MEIS2, PTBP3, RBM47, PARD3, F13A1, TTC7A, TCF12, PRKCH, SYK, ADAM10, CARD8, APMAP, XRN2, RNASET2, PRP4K, EEIG2, RHBDF2, POU2F2, IL10RA, TAL1, TNFAIP8, PSMA1, CSF2RA, ADCY7, PAN3, FMNL1, PLCG2, RREB1, ADAMTSL2, AIDA, C1orf21, TMEM156, FCGR1A, VSIG4, FAM53B, ANKRD44, ZNF846, SLC4A7, APAF1, TMIGD3, DOCK8, FMNL3, FUS, GPR34, ZC3HAV1, MTSS1, HCLS1, ATF7IP2, PRKD3, CNTRL, ARL5A, TMSB10, DNAJC13, WNT5A, TBC1D1, CD4, TNFRSF10D, CD302, IL17RA, CTSB, FLI1, JAZF1, PSTPIP2, CD53, PARVG, STX7, BIN2, MACROH2A1, SP100, KCNK13, IKZF1, P2RX7, RCSD1, STK32B, HLA-E, OLR1, RPS2, CD163L1, SEC24D, ATM, ALOX5, RNF130, CYBA, CMKLR1, KCNQ1, PTPN2, SH2B3, SORL1, RUNX2, TLR1, LCP2, IL13RA1, TFEC, ZFHX3, SGIP1, SEPTIN6, LPCAT2, DISC1, CD86, ZFC3H1, TMEM163, DCP2, PCNX2, FKBP15, KCTD12, NABP1, ASCC3, NFATC2, IRAG2, LAPTM5, WWC2, HEATR5B, SOAT1, VOPP1, RABGAP1L, IFNGR2, PABPC1, TMEM65, KLHL5, RPL19, TUBA1B

Column: 41593_2024_1791_MOESM8_ESM.xlsx-astMic-gene_1
Genes (815): SERPINE2, MGAT4C, PTCHD4, GMDS, CSF2RA, TNFRSF10D, HPGDS, LRRC4C, LAT2, MTHFD1L, HLA-E, EGFR, ROCK1, CHST15, SEPTIN6, RPS8, MFHAS1, PRKD3, NFATC2, DRAM2, CLEC7A, OTUD7B, MAN1A1, FGFR2, MT1E, ST3GAL6, AOAH, PIK3CD, MEF2C, TLR2, ATP11C, PIK3R5, BMPR1B, BRINP3, TLR5, SRGAP1, MYCBP2, FYB1, IFNGR2, ASTN2, MICOS10, RNF144B, DSCAM, SLC11A1, SEC24D, TNIK, SKAP2, POU2F2, FLRT2, TMEM131L, CPM, GAB2, LINC02798, COMMD10, FMNL1, TET2, HLA-DRA, STK10, ENTPD1, STK32B, CHL1, USP6NL, PPARD, CAB39, GAB3, MANBA, ABHD12, ST8SIA4, TBC1D16, SLC2A5, PALD1, FCGR3A, CD14, AAK1, LSAMP, ARHGAP25, UVRAG, SNCA, EPB41L3, APBB1IP, MARCHF1, RAD51B, PREX1, ARPC1B, SORBS1, SHOC1, SDCCAG8, CHST11, NRXN1, ZBTB20, KYNU, KCTD8, STAB1, TBC1D14, LPAR6, ACTR3, SAT1, SOAT1, DIP2B, LYST, RAP1GAP2, NEK10, PLA2G4A, SCIN, PHACTR2, ZFC3H1, TMCC3, ARHGAP18, MITF, DISC1, SLC11A2, FRMD4A, LRRC8C, OXR1, GRAMD2B, SLC2A13, FCHSD2, HRH2, USP15, ADGRE2, SYK, CCNY, DGKG, CNTN1, TRAF3IP3, FUT9, LRMDA, MEIS2, ZNF804B, ITPR2, TLR1, ARL15, PECAM1, AQP4, NUAK1, PADI2, CDH20, FLI1, CTSZ, TNFAIP8, CD86, ENOX2, AKAP13, H2AC6, PALLD, RPS6KA3, DDAH1, ASCC3, SLC2A3, RNF213, HIVEP3, TGFBR2, ATM, HLA-DPB1, C12orf75, CTTNBP2NL, TRIM38, TBXAS1, SRGAP2, MLXIPL, SLC1A2, ACSS3, SLC39A11, GPRC5B, TGFB1, LY86, TMEM51, A2M, IPCEF1, NAV2, PRKD1, MYO9B, PTPRZ1, SIK3, GRB2, SETX, GNG2, ALOX5, ESRRG, PLD1, MEF2A, SAMD4A, JAZF1, COP1, TMIGD3, PTPN13, PSTPIP2, SUSD6, SGIP1, ITGB2, ZNF846, DTNA, MAST4, CADM2, SSH2, ATP1A2, EIF4G3, IFI16, ADCY8, XRN2, MXI1, FCGR1A, CACNA1A, KAT6A, SLC8A1, PTN, VAV1, CLU, TRIM22, PDE3B, EXOC6, TSPAN14, RPS27, PFKP, NTM, ABCC4, BMP2K, FAM53B, LAP3, DDX5, HSPH1, MPZL1, ADCY2, GPC5, SPARCL1, RSRC1, ARHGDIB, MT2A, LDLRAD4, IL18, FAM171A1, RNF130, NCAM2, SLC25A37, PKN2, HDAC9, RNASET2, CKLF, SDC2, APC, HCK, FCGBP, MRC1, SHTN1, GOLGA4, CCM2, UPF2, ADAP2, AKAP6, MT-ND5, GALNT10, EDA, SPOCK1, NCOA3, PAN3, PDE4DIP, RAPGEF6, TMSB4X, PRKCB, TBC1D5, ZNF98, ELMO1, NSF, ZFP36L2, PRMT2, DEPTOR, MBNL1, P2RY12, SORL1, PHLPP1, MGAT4A, TTC7A, DCP2, CMKLR1, PLEKHA2, WASF2, BASP1, CD74, SLC4A4, FMN2, HCLS1, SH3KBP1, WWTR1, RTTN, MTSS1, OTULINL, TMEM65, PTPRE, NUMB, C1orf21, PRIM2, PIK3AP1, IRAG2, ACER3, EMB, FRMD4B, EPS8, GNB4, DTNB, RNF13, SMAD1, GLDN, PACSIN2, CHD7, NIBAN1, RCSD1, RB1, EEIG2, LAIR1, FKBP5, SPTLC2, MAP3K1, EPB41L2, VRK2, BIN1, TMC8, CHSY1, NFIB, KLHL2, SETBP1, CTNNA2, ZC3HAV1, LIMCH1, CTTNBP2, IRF8, ARHGAP12, RASAL2, LRRFIP1, RPL28, RBMS1, ARPC2, MGAT5, GRAMD1A, CACNB2, MGST2, TIAM1, MBP, CEBPB, SERPINB9, PARVG, CD163, PLPP3, ITM2B, ITGAX, BHLHE41, PITPNC1, PTBP3, DIAPH2, ERBB4, CPNE8, L3MBTL4, GCNT2, NLRP1, GPM6A, CX3CR1, SLC25A18, CTNND1, LAPTM5, FEZ2, TRPM2, SH2B3, ATF7IP2, HEATR5B, TFEC, ADD3, LTBP1, ASAH1, RAPH1, TEAD1, FMNL3, SP110, RBM47, NRCAM, CYBA, RUNX1, PTGDS, VSIG4, RGS10, CACHD1, PREX2, INPP5D, LHFPL2, ARL5A, TMTC1, GAS7, SOX6, C1QB, SLC7A11, ANKRD44, ARHGAP22, ALPK1, TM6SF1, MIS18BP1, KCNQ1, LRCH1, ARHGAP26, CTSS, TANC2, NEBL, MYOF, FCGR2A, SOCS6, KCTD12, CACNA2D3, CYTH4, PPARG, ST6GALNAC3, ADGRB3, SLC7A2, CNTRL, MT1G, LST1, BACH1, ADCY7, RPS19, CD44, PHF20, RABGAP1L, IL17RA, FLT1, FOXP2, PCDH7, CYFIP1, MKNK1, ZNF710, WWC2, SOX9, SGCD, SPRED1, SEMA4D, AP1B1, HAMP, EMP1, PLOD2, BIN2, TMEM163, PRICKLE2, TRPM3, HIF3A, SFMBT2, PLEKHA7, DISP1, NOL4, CDYL, CPVL, P2RX7, GPRIN3, ZNF124, PLCL2, RREB1, CTSC, HLA-DRB1, RORA, MACROH2A1, DEF6, ARHGAP6, RASA1, AKNA, DNM3, SOBP, SYNDIG1, LHFPL6, CEP170, KALRN, CSF1R, NPAS3, ADGRL3, SIRPB2, PABPC1, TAL1, FAR2, STAG1, ST6GAL1, IFNGR1, CLIC4, ZFHX4, ASB3, CACNA1D, ZNRF2, MT-CO1, NCKAP1L, B3GNT5, CSF3R, EPB41, KCNQ3, LMO3, DDR2, LILRB1, STK4, ADAM28, CDH10, PHC2, JAK2, CYBB, TBC1D22A, UBE2E2, ZNG1E, OLR1, SCD5, FOXN3, AGO4, CMTM7, LCP1, WASHC4, KHDRBS3, TBC1D4, SKI, TUBA1B, C1QC, B2M, DIP2C, FMN1, ATF6, SH3BGRL, PDE3A, RPL13, DLEU7, EFCAB13, RGS1, RPL19, SLC4A7, CAPZB, MAF, RIMS1, FIGN, VMP1, CD58, PYGL, RFX4, SIPA1L2, PDZRN3, IKZF1, JMJD1C, DLGAP1, GABRB1, TYMP, DOCK11, ACSL4, TNS3, RYR1, SH3RF3, USP53, DPYD, RPL13A, YAP1, C3, ZNF618, JAK3, CARD11, TNFRSF1B, RASSF8, CADM1, ELL2, CPED1, IL13RA1, GJA1, CENPP, MAP3K8, GNB1, CARD8, MLXIP, FTL, SASH1, SLA, APAF1, PLCB2, OSBPL6, MS4A6A, FUS, DOCK4, PICALM, AXL, KLHL5, KIF1B, TBC1D2B, MCC, AIDA, PCDH9, SPIDR, VOPP1, CHD1, TYROBP, DIP2A, PCNX2, TGFBR1, F13A1, IL4R, CYTH1, FAM13A, ETS2, MT3, ARHGAP15, ETV6, ACTR2, ACSL1, ADAMTSL2, CDH2, ITGAM, CMIP, PSMA1, NRG3, DENND3, NABP1, PLXDC2, PARP8, ITSN2, SOX5, SAMSN1, WIPF1, LRIG1, TCF12, LY96, CABLES1, LRRK1, SAMHD1, ENAH, GRID2, C1QA, APOC2, B4GALT1, DNAJC13, GLIS3, BNC2, AMPD3, EML4, ERICH1, GLCE, SMAP2, LCP2, IL1RAP, SKIL, BCAT1, SUCLG2, TRIM9, LRRC8D, TBC1D1, WDFY4, PRKAG2, PPP2R2B, STAMBPL1, ARHGAP24, LPCAT2, CHSY3, PTPRC, MYO1F, ZEB2, RPS2, RUNX2, FNIP2, MSN, GAS6, TPST1, MED12L, IL10RA, FGD2, RHBDF2, SPNS2, CTSB, IRAK3, CARMIL1, RCBTB2, TPD52L1, ITGA9, DNER, KCNIP1, NAIP, APMAP, GPCPD1, TMSB10, DOCK10, RANBP3L, ANKRD11, RAP1A, FNDC3A, PAK1, LIFR, ZFHX3, MAPK10, RFTN2, RIN3, PRKCH, VASH1, PAG1, TBC1D8, TMEM132C, TBC1D12, PGM5, DNAJC5, ARHGEF4, PARD3, CBL, SPP1, CPE, CYRIB, TBL1XR1, GPR34, SRGN, CIITA, EVL, CDK6, MED13L, NCAM1, HS3ST4, FAM149A, PDE7B, DOCK2, ATP8B4, ABLIM1, LRRK2, TRA2B, ELF1, PARP14, HAVCR2, MAP3K3, SRGAP2C, NALF1, ABR, OSTF1, EGLN3, CD302, JAKMIP2, GLS, DNAH7, PLCG2, RHOBTB3, DOCK8, NRIP1, PLAGL1, STX7, RASSF2, EPSTI1, CCND3, TBC1D9, CD84, BLNK, RAPGEF1, RPS6KA1, SCFD2, HPSE2, RYR3, MAGI2, CTNND2, SDK1, PELI1, GPM6B, SCAF11, SSH1, SPI1, FYN, MSR1, PLCB1, TPK1, IGSF21, FKBP15, SLC9A9, RNF149, PHACTR3, WNT2B, CD4, CD53, CNN3, HMGB1, CDC42SE2, NR3C1, TRIM2, FAM177B, PTPRJ, PBX3, SH3TC1, NOL4L, UBE2W, RPS28, PTPN2, RASGEF1C, PTEN, RUBCNL, BACH2, CNTNAP3B, MAML3, ERC2, GSAP, ATP11A, E2F3, WNT5A, LRP1B, PDGFB, REL, SNX29, ACTB, PRPF38B, COL5A3, SRGAP2B, TMEM156, S100Z, NCK2, CD163L1, ARHGEF26, RNF145, PRAM1, PRP4K, MCF2L, SPATA6, ARRB2, SLCO2B1, DCLK2, SP100, MTSS2, ADAM10, KCNK13, VAV3, TAB2, LYN, ANKS1A, MAP7, LPAR1
